Paper: PMC12045986 (part 4 of 4)
Gene lists read by software from the paper's tables and supplementary files (Rummagene). Names were converted to human gene symbols, whatever the organism studied; row order is not kept.

Column: 12276_2025_1440_MOESM3_ESM.xlsx-Cycling_cell-gene
Genes (1936): SRGAP2B, HMGB1, MYL6, SNRPD3, HNRNPA1, PYHIN1, THOC2, HCST, PPP2R5E, IL21R, TRA2B, EMP3, CALM3, GZMH, NHP2, AIP, TBCB, ATP5MC3, TUBA4A, N4BP2, LSM6, TTF2, CHEK1, RAD51C, COX6C, LRR1, PLK4, HNRNPUL2, LRRC59, NUBP2, MED27, CD8B, FOXN2, ATP5PO, TCOF1, CCT8, SRRM1, ASF1B, CD99, PSME1, ZC3H18, TCF19, AQR, ABCF1, SFPQ, XPO1, SNRNP40, BIN2, RBM15, IL2RB, ATP5F1A, GNB1, NDUFB4, UBE2C, PI4K2B, MAPRE1, CAB39, THEMIS, HSP90AA1, LRBA, SLC4A7, ZNF43, ZNF148, SRSF4, ARPC2, NDE1, HIRIP3, NUSAP1, TOP2A, SAP130, SNW1, SKA1, ARHGDIA, APOBEC3H, OPTN, ATP5F1C, ACP1, C9orf40, DNM2, POLR2E, MCM3, OAZ1, CLSPN, YBX1, UBE2D2, ARIH2, SLC25A3, RRM1, POLH, IER3IP1, ERH, NFATC3, CCNB1, SFI1, HLA-F, GDI2, CDT1, BRCC3, PCLAF, ADSL, NOP56, CENPP, TXNDC16, NEDD8, THADA, COMMD1, SLTM, FXYD5, GHITM, BATF, RPLP1, RTTN, LSM3, G3BP1, COXFA4, NDUFAF3, MDH1, CD53, HMGN1, BUD31, CALM2, ANKHD1, RPS21, MED30, SCAI, RAD21, HAVCR2, CDC123, CENPQ, RBBP6, PCBD2, SUZ12, CENPC, CLDND1, IQGAP1, PCMT1, STAG1, UQCRFS1, IFI27L1, CD6, WDHD1, DCTN3, FANCB, SRSF1, ACTN4, DSCC1, PA2G4, PGAM1, LRRFIP1, MTCH2, NAP1L1, YEATS4, PRKCB, LUC7L2, PSMB4, ARPC3, LCK, PPP2CA, SRSF9, PDCD10, SFXN1, HACD3, LIME1, RUNX3, PAFAH1B1, ACTR2, C2CD5, SCLT1, UQCC5, ACAT2, NSMCE4A, GPSM2, SH3GLB2, BTBD6, POLD2, KNSTRN, NUTF2, BCL11B, ARPC4, NFATC2, ISY1, HMGB3, CALR, PRPS1, MTHFD1, RANBP1, MTBP, PIM1, PPM1G, HMMR, PTPRC, ATXN2L, CEMIP2, PSMC2, UFD1, CD47, PPIA, MAP4, BPTF, DHX15, APBA2, COX7A2L, INPP4B, COX7C, PHIP, DR1, CTSW, DOT1L, ARL6IP1, BRD7, RFC4, HIKESHI, CD3D, ZNF236, TRIM59, TSEN15, IL32, NCAPH2, RBMX, FBXO5, FRG1, H3C8, NDUFB9, TPRKB, VIRMA, PDCD5, KAT6A, SKIC8, SLFN12L, SAMD1, MYO5A, RFWD3, TRIP13, ACAD9, EWSR1, SLC9A9, POLR3K, TNF, SS18L2, EIF4H, ACTG1, PSMB8, KMT5A, CDC42, CAPZB, DLGAP5, UBE2L3, ALMS1, ASCC3, ARHGAP33, NUMA1, DRAP1, NCK2, CLTA, KIF14, BTF3, NDUFA12, CD8A, COA6, ADD3, KHSRP, HTRA2, CRY1, COX20, RABGAP1L, BRI3BP, KMT2A, MRPL52, GSTO1, DNAJC8, BRCA1, PRP4K, FANCL, RNF187, R3HDM1, KIF24, CD200R1, PTPN18, RPS19, IMMP1L, OXNAD1, TSPAN5, MICB, PRPF40A, SREK1, RACGAP1, CD247, PSMB6, ICMT, SPOCK2, FKBP5, DDT, SCML4, CTDSPL2, CKAP2, PAXX, SRP19, TUBA1C, SLA2, DEPDC5, NME1, PAFAH1B3, NEIL3, DEPDC1, KCMF1, PRKCH, RPTOR, PSMB2, SH3KBP1, ANLN, FXR1, SELENOH, FAM13B, DNAJC7, HYCC1, GZMK, NOP58, OTULIN, ETHE1, CENPL, C9orf78, KIF5B, EXOSC9, ODC1, FNBP1, SAFB, OSTF1, UBL5, CRIP1, XCL2, TPGS2, MMADHC, PPP1CC, CHAF1A, MRPL39, PPP1R35, EIPR1, CENPI, DEK, SIVA1, VDAC2, SLC43A3, TMEM14A, PKM, GMCL1, NDUFA13, CEP85L, ITPK1, DOCK2, SNTB2, PSMD5, DCP2, CCDC88C, ITPKB, GNG5, EIF4E3, H4C3, IQGAP2, TAF15, FAM53B, SF3B6, CARD11, TMEM245, RHOG, PRIM2, CFL1, BIN1, DONSON, FIP1L1, NUDT1, RFTN1, ARF6, NCOR1, SAE1, CERK, PSMA6, ATP5MK, MACF1, KANSL1, CENPS, NCAPH, CTPS1, CDCA4, TPP2, ABI3, SHCBP1, TACC3, MCTS1, ARHGEF1, ATF7IP, COX6B1, MTHFD1L, GMEB1, MCUB, PCM1, FYB1, SIT1, ILKAP, RPS5, ESYT1, SPC25, PRKACB, LDHB, FAS, MRPL14, CENPO, VDAC3, SETD2, NDUFS8, NSMCE2, RAB27A, IFT25, DAPK2, PSMA4, NCOR2, HAUS1, TRAPPC10, AP3B1, POLA1, MICU2, POU2F1, DDX50, GINS2, RFX7, BABAM1, HADH, S100A10, CCDC34, BCL2L12, TBC1D10C, NUP155, IMMT, RAD51, EFHD2, TRIM24, TXN, CENPN, ARHGAP11B, CYB5B, MGME1, SF3A2, HLTF, STIP1, SARNP, PAG1, PRF1, CSNK1G1, NCOA1, NABP2, CXCR3, ESPL1, PRRC2C, RFC1, MBNL1, NUP153, RAD23A, NAP1L4, MBD2, ACAT1, YWHAH, MCM7, FAM107B, MSH6, EIF2S2, ATP5F1D, BORCS5, CENPH, NOSIP, KLF12, RTF1, EIF6, GPR171, MRPL16, GZMB, ARF1, HDAC1, KNTC1, SNF8, OIP5, YEATS2, SNRNP25, CD7, CRTAM, HNRNPL, RNF167, EML4, MZT1, HMGA1, HNRNPLL, RPSA, TRAPPC2L, LYRM4, H2AZ2, HNRNPAB, SUV39H2, TMA7, AURKAIP1, SRPK1, DHX16, CACYBP, PPDPF, RAN, ZNF700, DTL, MTRFR, TMX1, IFI16, PARVG, VPS29, H2AZ1, TEX30, UBE2V2, NR3C1, POP7, PFN1, MED4, PPP6R3, NIN, GPATCH8, TRAF3IP3, SUMO3, SNRPC, PPP6R1, TUBB, E2F3, COPB1, GNG2, CIP2A, EIF3B, CCT4, ATP5MJ, STIL, SCAPER, MSH5, WDR7, MICOS10, PLCL2, ITGB1BP1, TRIM13, NPM1, NEDD1, FUT8, HSPA8, COMMD8, NDUFB6, EIF4A3, HAUS4, OASL, HADHA, PARP1, CELF2, COX19, NDUFAF8, SLC20A1, UBA2, PPP6C, USP39, NDUFB8, CDK1, CCT6A, UXT, FAM111A, CCDC167, COMMD3, NCAPD3, STAG2, SRGAP2C, SLBP, ST3GAL3, IKZF3, PSTPIP1, ELOB, ZGRF1, KRR1, CWC27, KNL1, GMPS, CD52, SEPTIN6, TIMM10, PNN, CASP8, PSMC3, ATP5MF, ROMO1, KAT2B, SAP30, THRAP3, FAM193A, OXCT1, ETS1, ITGAL, SRSF11, GTPBP4, STK10, HCFC1, CNTRL, PRDX2, PDCD2, FABP5, LARP4B, RANBP9, CNOT10, GART, ACTR3, MRPL11, ING3, LNPK, BRCA2, CD3G, CAPG, SET, MAP3K5, PTMA, ATP5IF1, RAC2, CKS1B, MYEF2, DDB2, ARHGDIB, H1-2, SFMBT1, GIMAP4, TUBB4B, SMARCA2, SH2D2A, KATNA1, NDUFV2, SLF1, SKA2, PSRC1, PAQR4, POLR2G, DCAF15, BLM, H2AC14, HACD4, PGK1, H2AX, DPF3, MYO19, RCSD1, HNRNPA3, TNIP3, PDS5A, GTF2E2, GNAI2, ARL6IP6, IFNAR2, RRM2, ATP5PF, MRPL41, CKS2, MRPS15, MRPL57, NUCKS1, RPL35, PTPRA, PTBP3, RECQL, PTPN22, PPA1, LRP8, TPM4, CEP97, HNRNPDL, BAX, RNF19A, PTPN7, TADA2A, VOPP1, ZNRF1, MND1, PSMD8, TAF1B, GTF2A2, METAP1, MELK, PFKL, DIAPH2, TMEM106C, FANCI, SCG5, ANP32A, TMSB10, VKORC1L1, CENPA, MRPS12, APOBEC3G, NONO, DKC1, ETFA, EMC8, WDR76, CCL4, POLE3, SUN2, PIP4K2A, SERBP1, INPP4A, SNX5, UBE2V1, YWHAE, UCP2, GYPC, KIF2C, HNRNPF, COPS9, CYFIP2, GGNBP2, INTS7, SERF2, CCT3, MBNL3, MCM6, RBL1, PRC1, KIF4A, POLE2, KATNAL1, TOMM22, GMNN, ANKLE2, TTLL5, KPNA1, UHRF1, RNF157, SMARCE1, HCLS1, RPA1, BUB1, SLC2A4RG, SLC7A1, FLII, TXNDC17, CPAP, SF3B5, PPIH, DENND6A, TTF1, SNRPA, DAZAP1, S100A4, AGK, ITM2A, AHSA1, UHRF2, HMGB2, AP3M2, ATG5, TMSB4X, POLE4, CCDC150, FIBP, QTMAN, XRCC2, FOXM1, FYN, NDUFA11, SPPL2A, SLAMF1, SUPT16H, PSPC1, FEN1, NOL7, CCNF, ATP5MG, WEE1, DBI, ATP2A3, CEP55, RHOH, ATP5F1B, GPRIN3, TOP6BL, TMEM50A, PPP1R18, POLD3, POLR1H, H2AC6, TDP1, MCM4, STAM, RNASEH2B, H4C8, TAF10, ARPC1B, MRPL1, SQLE, CCDC7, TIMM17A, TPI1, URI1, DNMT1, PSMA3, CENPK, PHACTR4, HOPX, COX17, DNAJC9, CYCS, EED, NFATC2IP, COMMD4, PPP2R5C, GTF2F2, TALDO1, CCT5, WDR5, RPL26L1, SNRPA1, PMM1, MACROH2A1, CBX3, PTBP1, SLF2, CMSS1, MIEN1, KIF13B, PRKX, RAD54L, REV3L, GAPDH, TPX2, TOMM5, NIBAN1, YWHAZ, MYO9B, GEN1, RNPS1, ASH2L, PSMB9, CD96, CGGBP1, NUDT5, TIMELESS, MCOLN2, APOBEC3C, PSME2, TNFRSF1B, WAS, RAP1A, MED6, USP7, NUP58, HUWE1, DCXR, GTF3C6, HPRT1, ZNF644, ARID1A, AGPS, CAPZA1, CDC45, MZT2A, SPDL1, SIN3A, APBB1IP, MSN, HLA-B, EIF3I, CDC7, ILF3, RHOA, MAD1L1, SGO1, SEMA4D, LSP1, CSE1L, DHX9, MEA1, ATP10A, CENPW, FUBP1, SOS1, SURF4, PRDX3, PPHLN1, CLEC2B, PHACTR2, OGDH, PDE3B, KIF2A, HNRNPK, NDC80, FRYL, TCP1, ABRACL, PRKCQ, RNASEH2C, PITPNC1, HNRNPUL1, RAB8A, GLRX5, NUP54, RGS10, ZFYVE28, EBP, LCP1, GRAMD1B, TRAPPC1, CGAS, SMC5, BBLN, ITGA1, CCDC18, BAZ1B, TCERG1, GINS1, H1-5, PSMD1, ARPC5L, EIF4EBP2, SGO2, TBC1D31, ZNF831, CD38, RNF38, TRMT112, SRSF10, CEP152, H2BC15, PRPF38B, LIG1, TPM3, FANCM, PSMA2, PIN1, ELP5, ATG10, MRPL54, SSRP1, NDUFA6, PDIA6, RCC2, CEP57L1, CCL5, LSM14A, THOC7, TUBA1B, RHOF, EIF5B, EOMES, EIF3M, POC1A, GSK3B, CKAP2L, USP1, TAF8, SLA, SIRPG, PSMB7, SUMO2, ZDHHC20, CEP135, ASXL1, STAT4, ATP6V1H, CIAO2B, SYNE2, SIMC1, RBMX2, INCENP, DENND1B, MEAK7, ITK, PKIA, LIN9, DBF4, OCIAD2, SMC4, TXN2, ECT2, UBE2T, SNU13, NUP85, CEP43, EVL, AFG2A, HMGN2, PSMD2, KLRD1, LNPEP, SMS, HBS1L, TOX2, MBP, ZWILCH, HAUS2, TXNL4A, ATP5MC2, DCTPP1, PKMYT1, WDR33, ANKRD36C, ABHD17A, EEF1E1, GATAD2B, CHRAC1, STIM1, RC3H2, SMG1, RHEB, NDUFB3, RNGTT, EIF2S3, PBX3, EIF4E, KIFC1, PFDN2, TPR, EIF3A, CEP128, RRP7A, ZC3H7A, HINT1, DESI1, GATA3, CLIC5, ZDHHC13, SMG7, BUB3, POLR2J, MDFIC, RORA, USP47, SPN, TP53, C12orf75, SSBP4, MASTL, PIF1, EXOSC3, KRT10, PDCL3, PTGER4, PSMB3, PBK, CHCHD3, HLA-A, HSD17B10, VTI1A, COX7A2, KIF18B, UBAP2, FDPS, DGKZ, MAP2K2, PLAAT4, TECR, H1-3, TENT4A, VIM, TNIK, BTG3, CASP2, ID2, KPNA3, MED14, CD3E, WIPF1, EMC9, PLK1, ORC6, TRIR, KCTD9, DNA2, CDKN2A, PHB2, H1-10, PBDC1, TWF2, SEPHS1, KCNAB2, PARK7, UXS1, JPT1, HINT2, VBP1, SMG6, LBR, MYH9, DTYMK, GFUS, DEPDC1B, ELOVL5, STT3B, CEP44, ARL6IP5, ANKRD36, ZNF207, HNRNPD, MBD3, ALDH16A1, ADK, COTL1, USP48, HNRNPH1, KIF15, PRR11, BACC1, SKAP1, GIMAP7, WNK1, S1PR4, RBX1, MIS18BP1, CARHSP1, ATAD2, PCNX2, WDR1, G2E3, E2F7, AP2B1, CASK, KCNQ5, MRPL37, ARPC5, GPR174, ADSS2, NCAPG, DCLRE1C, ADA, CNOT1, GTSE1, ITGB2, GALM, E2F2, PREP, SMARCA4, PUF60, MTFR2, GLIPR2, COX7B, C1orf35, HNRNPM, ARL4C, NSD2, PSMD4, TTC39C, SEPTIN7, CENPU, CDCA7, NDUFS6, TAP1, H2AC20, LCLAT1, RGS1, ZNF407, PMAIP1, LRRFIP2, UQCRH, CDKAL1, DESI2, MPC2, STX8, POLQ, SRRT, TK1, PRELID3B, ARHGAP11A, SNRPE, AURKB, KIF23, ANAPC15, C22orf39, TFDP1, PSMD9, NHERF1, RPLP0, PRKDC, TMEM183A, MIER1, ARHGEF6, ANP32B, SFMBT2, RPS6KA5, SMC3, CRLF3, TRIM37, CCAR1, CNN2, TMEM258, MAPK1, SCNM1, SASH3, ZNF367, SF3A3, ADGRE5, HNRNPA0, PSMD14, SLC25A24, RASSF1, NUCLEOLIN, ABHD3, TRERF1, DDX46, PRORP, ANKIB1, VCF1, SPAG5, GLRX3, RWDD1, POLA2, ITGB3BP, NPAT, EZH2, CIT, RGCC, ZEB1, MRPL47, UBALD2, ARF5, SEC61G, NUDC, RPA2, MAGOH, DDX23, H2AC17, JTB, RAB5IF, CWC15, ILF2, SIK3, EIF2S1, MRPL12, ANXA5, SAMD3, SAC3D1, RPL4, KPNB1, CPSF6, AP1M1, NTAN1, IAH1, TRAT1, MRPS5, RABL6, MRE11, CDKN3, SRI, STK24, EXOSC8, KRAS, E2F1, ANAPC11, SKA3, NNT, FH, KIF21B, HAUS8, TOX, ARHGAP30, OSBPL3, KIF21A, FDFT1, EEF1AKMT2, ICOS, NUCB2, MRPS9, USP10, NRM, MIF, TBCA, POLR2K, SENP1, COX6A1, SNX6, LAT, HJURP, MCM5, DUT, RNF5, TAGLN2, FIGNL1, MT2A, RAD18, IFNG, LIN52, FMNL1, PPP1R7, MCRIP1, AATF, SNRPD1, CBX5, C19orf12, WDR62, HSPD1, CKLF, ATP5F1E, H3C4, TIMM8B, CDK6, FLNA, DYRK1A, RPS2, NASP, ARID2, MLH1, IRF4, SRP72, PAXIP1, RAP1GDS1, CDC5L, ALG6, NUDCD2, DCK, COX16, APOLD1, CNOT2, UQCRC1, COA1, SAPCD2, CD28, CORO1A, GRAP2, SHMT2, RBBP4, SMARCC1, CTLA4, PSMD11, RGS9, MRTFA, ALYREF, NCALD, TCEA1, ZFP91, RPL39L, XRCC5, TUBGCP3, RASA1, UQCRQ, IL12RB2, CFAP20, GLMN, FANCC, USP14, CTCF, ENO1, MRPS21, CENPX, GRK6, GTF3A, RBM17, PNRC2, CMC2, SCMH1, PHF19, NDUFAB1, SRSF7, ARHGEF3, KHDRBS1, ATP2B4, HLA-C, UPF2, WDR54, PPP1R16B, DECR1, RNF125, ZNF706, ACYP1, NUP205, DDX39A, TRIM28, NUF2, COX8A, RPA3, MRPL27, CDC37, IL2RG, RASGRP1, MCM2, CDKN2D, PDAP1, TRAPPC4, EMB, POLR3GL, ICE2, SNX10, GUSB, ZFR, MIS18A, SUGP2, ZCCHC8, YWHAB, CHCHD2, SGMS1, PTTG1, ANAPC5, ST8SIA1, ZWINT, CD5, MRPL51, E2F8, MXD3, TIPRL, PTPRJ, CENPM, NUP50, RBBP8, TAF12, RBM8A, TMEM160, TRNAU1AP, GLO1, ATP11B, TNFAIP8, UQCR10, DHFR, CENPF, PRPS2, PSMA7, RBM3, C2CD3, FKBP3, LIMD2, CDKN2C, COPE, IRAG2, ROCK1, TESPA1, MRPS10, MRPL13, H2BC9, MRPL22, CEP295, FUS, NSL1, UBE2A, GATAD2A, GMFG, SH3BGRL3, MED1, TBL1XR1, UBE2K, HS2ST1, C21orf58, MAZ, CIAO2A, BLOC1S1, ZCRB1, TESC, TFDP2, NDC1, CDCA5, ANKRD44, BRIP1, OXSR1, FBXO43, MPHOSPH9, PLP2, CEP57, SNRPD2, GOLPH3, CDC25C, SLC1A4, SPECC1L, NMT1, SF3B2, SLC71A2, CCT7, ADCY3, NUP160, ATXN1, TG, TRIM33, GGH, ZBTB1, CEP85, PIH1D1, PCNT, PDS5B, MAGOHB, KIF18A, MRPS18C, PPP3CC, CYC1, SNTB1, MYBL2, SMARCA5, LMNB1, CDK4, HNRNPA2B1, MAP4K1, ARHGAP19, OLA1, TYMS, HIVEP3, SLC27A4, CSK, ANKRD11, LRRC8C, PTMS, LPXN, MRPS34, ARPP19, NUP107, HTATSF1, MCM8, DIAPH1, U2SURP, CKAP5, CDK2, H1-4, XRCC6, SHMT1, BZW1, IFI27L2, CLN6, EHD1, MCM10, TIAM1, MRPL28, SRP14, SSBP1, MKI67, CEP78, PBRM1, LDHA, H3-3A, RAD51AP1, RSRC2, STK39, VPS26A, IKZF1, PSIP1, GNAI3, CCNA2, XYLT1, FAM111B, RNF213, MSH2, PSMG2, RUNX1, SRSF2, CDC27, SLC25A5, RTRAF, ADRM1, SEC22C, P2RY10, NUDT21, PCNA, MTHFD2, CBFB, YPEL1, MYL12B, CDK5RAP2, SEM1, HP1BP3, PET100, ARAP2, RIPK1, FAM168B, NDUFB7, ATP5PB, PSMB10, KHDC1, ITGAE, RFC2, RASAL3, CCT2, SUB1, ELOC, PCBP1, UBE2N, PSMC1, FAR2, SMC6, CEP192, HNRNPC, NAA38, FANCD2, GSDMD, NDUFS3, POP4, ORC1, PSMA1, INVS, GYG1, RAP1B, MTF2, NDUFA7, HDGF, KIF22, SLC25A11, NIFK, NRF1, UBE3C, UBE2S, YAF2, MZT2B, NDUFA9, BANF1, FBL, TRIM26, LYAR, UQCC2, TMEM167A, COPS3, ANP32E, ATP8A1, SPC24, EEIG2, MYL12A, IWS1, SASS6, TNPO3, CEP350, FANCA, CDC6, CDCA8, RNF4, ZDHHC12, CDCA3, ARL6IP4, ACTB, LMNB2, MRPL4, KLRB1, MRPS16, ZAP70, BLMH, RSRC1, PPP1CA, TTL, BRK1, PBX4, MCUR1, DDX11, RBM27, COX4I1, HELB, ANXA6, FZR1, UQCRC2, HSPE1, H3C2, OGA, ABHD12, MAD2L1, YY1, GSPT1, ECI1, SH2D3C, MRPL34, ASF1A, LGALS1, EIF5A, TMEM181, SSR2, NCAPG2, FERMT3, IFT80, SF3B3, CCM2, NAA50, AP2A1, RPS27L, BARD1, PSMC5, H2AC12, TIGIT, TAF3, UBE2I, HAT1, PAICS, USP37, BUB1B, PSMD7, NDUFB10, ITGA4, PSMA5, GZMA, RPS6KA3, CDK2AP2, TUBG1, WAPL, HMGXB4, TFAM, PRIM1, MLLT3, PRPSAP1, CCL3, SH2D1A, NDUFB11, CDC20, HNRNPH3, TEDC1, CBX1, RNF126, VMA21, PKN1, SRP9, ESCO2, NIPBL, CCNB2, SEPTIN1, CRCP, PHF5A, PMF1, BICDL1, CDK19, PTGES3, CHEK2, STRN, CAP1, TXNDC9, NR2C2, LSM7, RPS26, SLC16A7, PTP4A2, IPCEF1, ODF2, NDUFB2, H2AC13, HMGN4, NDUFS5, TLN1, TLE5, COX5A, PDE7A, RUVBL2, CDK11B, ARID4B, SRGAP2, UBASH3A, TAF5L, MAD2L2, SMC1A, NUP210, NDUFC2, ETFB, RAB28, MTPN, STMN1, PPM1D, NDUFA1, KIAA1328, PANK2, IDI1, AKR7A2, UBB, EXO1, CHCHD1, PPP2R3C, PARPBP, ASPM, ZMAT2, PCBP2, BLOC1S5, TROAP, NDUFB1, RNF168, AP2S1, TOMM40, NLRC5, PSMC4, ABCB10, CCP110, ADARB1, RAD51B, GSTCD, SP4, POLE, STRAP, KPNA2, MRPL48, H2AC11, PKNOX1, SNRPB2, PGP, SUSD3, VDAC1, LY6E, SP100, CCDC14, TBC1D2B, CCDC82, DIAPH3, RMI1, BCL7C, SLIRP, SRSF3, STK17A, GFI1, SP140, H2AC16, MPC1, CDCA2, NELFB, CHD4, HIPK1, CAMK4, GRK2, RIF1, CENPE, ACOT7, LSM2, SP3, DIDO1, PHTF2, DCAF7, AAK1, NCAPD2, MMS22L, MYBL1, INTS4, DYM, VPS13A, TMEM109, LSM5, EIF4A1, NUP93, CCSER2, EMC6, PXMP2, SOD1, CLEC2D, MCRS1, DYNC2I2, LASP1, MCMBP, NEK2, KDM1A, CD58, LSM8, RBBP7, DOCK8, CUL1, SNRPB, THEM4, SNRPG, SMPD4, TMPO, PPP1R12A, NDUFA2, PMVK, HNRNPU, PSMB1, CDC25B, NAA10, ZNF83, MAPK1IP1L, TAB2, NAA15, AKT1, CASP8AP2, KLRK1, ATP5PD, DNAJC1, GABPB1, DSN1, PIGU, MYO1F, YWHAQ, POMP, ERI1, ARHGAP15, DOCK10, PAPOLA, CALM1, CLIC1, TTK, PPP4C, EMSY, RASA2, KIF20B, SPTAN1, PLGRKT, NKG7, PTDSS1, MYO1G, ELAVL1, PRELID1, AURKA, ACAA2, SNRNP35, CBLB, GGCT, FAF1, DNPH1, NUP37, CHST11, AHI1, SNRPF, DBF4B, IDH2, ACTL6A, BIRC5, RALY, ARHGAP45, NCOA2, SDHA, CCNE2, MAPK9, AIDA, LIN54, MAST2, DUSP4, MRPL18, GINS4, SMC2, SEC11A, CD2, RFC3, HNRNPR, PIK3CD, SACK1D, CSNK2B, LSM4, BOLA3, HELLS, DYNLL1, TADA3, RANGAP1, FIRRM, SUCLG2, SSNA1, CD226, MED10, GNAS, KIF11, NSD3, ATAD5, SUMO1, PSMD13, RNF138, PAFAH1B2, SELENOI, CDIN1, VRK1, LEO1, TOPBP1, WWOX

Column: 12276_2025_1440_MOESM4_ESM.xlsx-Epithelial_cell-gene
Genes (44): ALOX15, NWD1, CDH26, GABRP, HS3ST1, SAA1, WFDC2, MMP10, MGST1, CP, CDH3, KRT5, CAPN13, LAMB3, LRRN1, GSTP1, SLC27A2, MUC4, VMO1, SORD, SGPP2, SERPINB3, CHL1, ADAM28, DUOX1, PTHLH, LCN2, MUC16, EGLN3, IMPA2, ANKRD65, MT1X, SFN, SERPINB4, SLC6A8, TMEM54, TMPRSS4, NECTIN1, PRSS22, CLDN1, PITX1, S100A2, NOS2, PLAC8

Column: 12276_2025_1440_MOESM4_ESM.xlsx-Myeloid_cell-gene
Genes (86): CD33, ADA2, ATP6V0C, FCGR2A, TYMP, ARRB2, MS4A4A, UNC93B1, PLEK, CD68, FCGR3A, SLC16A3, BCL2A1, MBOAT7, DOK3, BTK, C1QC, ALOX5, PILRA, KCNJ15, S100A9, LRRC25, CPVL, MNDA, C1QA, C5AR1, IFI30, SAMSN1, LCP2, FCGR2B, IFITM2, MS4A7, C1QB, CD4, LAIR1, CYBB, FPR3, CD86, FGR, FOLR2, RHBDF2, LILRB4, MS4A6A, C1orf162, F13A1, MSR1, LILRB2, NCF4, VASP, GNA15, FCER1G, CLEC10A, HCK, ITGAM, CSF3R, G0S2, SERPINA1, HMOX1, THEMIS2, SLAMF8, PTAFR, GPR137B, CXCL8, SLC7A7, CD300A, CCR1, FCGR1A, RAB32, LILRB1, ITGAX, NCF2, CD163, LAPTM5, C3AR1, GRINA, LILRB3, MPEG1, AIF1, VSIG4, TBXAS1, FPR1, MRC1, LST1, S100A8, TYROBP, SRGN

Column: 12276_2025_1440_MOESM4_ESM.xlsx-T_NK_cell-gene
Genes (15): JAK3, CXCR4, RPS12, SLAMF6, AOAH, FCMR, LTB, ARHGAP4, RPS16, RPL28, SELPLG, SEPTIN9, CMTM3, ITGB7, CST7

Column: 12276_2025_1440_MOESM4_ESM.xlsx-B_cell-gene
Genes (7): SPAG4, CD19, POU2AF1, PIM2, CD79B, MZB1, FCRL5

Column: 12276_2025_1440_MOESM4_ESM.xlsx-Fibroblast-gene
Genes (23): CPXM1, MDFI, SCG2, PDPN, MMP2, APOE, MBOAT2, LAMP5, COL10A1, MRPS6, SLC5A3, PRR5L, COL8A1, SFRP2, ECM1, STRA6, PDGFRA, LUM, THBS2, SPON1, COL7A1, SPON2, GREM1

Column: 12276_2025_1440_MOESM4_ESM.xlsx-VSMC-gene
Genes (6): COXFA4L2, PGF, AKAP8L, ZNF580, KCNJ8, RAMP1

Column: 12276_2025_1440_MOESM4_ESM.xlsx-Cycling_cell-gene
Genes (19): ALDH16A1, UBE2T, GTF2E2, TK1, CDK1, ASF1B, PTTG1, H2AX, POC1A, SNF8, RAB5IF, NEK2, IRF4, TACC3, MICB, CENPK, PAFAH1B3, CDC20, RRM2
